Paper: PMC11929176
Gene lists read by software from the paper's tables and supplementary files (Rummagene). Names were converted to human gene symbols, whatever the organism studied; row order is not kept.

Column: 12885_2025_Article_13954.nxml-Table_3-Gene_Id
Genes (8): ALDOC ANGPTL4 ANKRD37 CA9 CDH1 ERBB3 FOS HSPA8
